Gene lists read by software from the paper's tables and supplementary files (Rummagene). Names were converted to human gene symbols, whatever the organism studied; row order is not kept.

Genes (26): AIM2, CASP1, CASP3, CASP4, CASP5, CASP8, CASP9, GPX4, GSDMA, GSDMB, GSDMC, GSDMD, GSDME, HMGB1, IL18, IL1B, IL6, NLRC4, NLRP1, NLRP3, NLRP6, NOD1, NOD2, PYCARD, TNF, TP53
Column: 9515571.f1.docx-0-NLRP7
Caption: Supplementary Figure S1: differential mapping analysis of IDD. (a) Chip homogenization histograms; (b and c) PCA plots; (d) volcano plots of DEGs; and (e) thermal plots of DEGs (GSE 124272). Supplementary Table S1: SMIM1, SEZ6L2, IL-1β, and GAPDH specific primer sequence profile. Supplementary Table S2: 81 pyroptosis-related genes we researched from articles. Supplementary Table S3: abbreviations for cancers' names  Click here for additional data file

Genes (26): ANO6, APIP, CAMP, CPTP, CTSG, EEF2K, ELAVL1, FGF21, FOXO3, GBP1, GBP5, GZMA, HDAC6, IL36B, IL36G, IRF3, MALT1, MKI67, MST1, NLRP9, NR1H2, P2RX7, SQSTM1, STING1, TET2, TREM2
Column: 9515571.f1.docx-0-CASP6

Genes (26): AK1, BAX, CHMP2A, CHMP2B, CHMP3, CHMP4A, CHMP4B, CHMP4C, CHMP6, CHMP7, DDX3X, DHX9, ELANE, FADD, GJA1, IL1A, NAIP, NLRP2, PARP1, PJVK, PLCG1, PRKACA, SCAF11, STK4, TIRAP, ZBP1
Column: 9515571.f1.docx-0-GZMB

Paper: PMC9107366
